Paper: PMC7085177
Source: Rummagene, which extracts columns of genes from supplementary tables. Genes are given as human symbols even where the study used another organism, and not in the table's order.

Column: 40168_2020_Article_813.nxml--Drinking_water_system
Caption: with the structure and functional potential of the drinking water microbiome. A total of 4**1**  Sequencing and de novo co-assembly statistics for metagenomes from 12 drinking water systemsD1D2D3D4D5D6D8ND1ND2ND3ND4ND5
Genes (10): MT-ND5 MT-ND4 DIO3 MT-ND3 MT-ND2 DIO2 MAB21L3 UBA7 ACKR2 MT-ND1
